Source: Rummagene, which extracts columns of genes from supplementary tables. Genes are given as human symbols even where the study used another organism, and not in the table's order.

Genes (5): CD4, CD86, CD8A, MRC1, PTPRC
Column: 13018_2025_6250_MOESM1_ESM.docx-0-Marker

Paper: PMC12462346
